Source: Rummagene, which extracts columns of genes from supplementary tables. Genes are given as human symbols even where the study used another organism, and not in the table's order.

Genes (5): ACE2, IL13, IL6, IL4, IL10
Column: life-14-01080.nxml-Table_2-Variable

Paper: PMC11433558
